Gene lists read by software from the paper's tables and supplementary files (Rummagene). Names were converted to human gene symbols, whatever the organism studied; row order is not kept.

Genes (9): IL7R, CD83, CCL5, CD1C, CD274, CTLA4, PTPRC, GZMB, CCL22
Column: PDIA-39-46718.nxml--Gene
Caption: by using cytoHubba from Cytoscape v. 3.8.2. These hub genes were PTPRC-CTLA4-CD274-CD1C-IL7R-GZMB-CCL5-CD83, and CCL22 (**Table 3**)  MCC of the top 9 genes in the top modulePTPRCCTLA4CD274CD1CIL7RGZMBCCL5CD83CCL22

Paper: PMC9837587
